Source: Rummagene, which extracts columns of genes from supplementary tables. Genes are given as human symbols even where the study used another organism, and not in the table's order.

Genes (6): SUPT16H POLR2A SSRP1 HDAC1 BAZ1A ERCC3
Column: NIHPP2023.03.03.531011v2-supplement-1.pdf-3-Unnamed_2

Paper: PMC11195122
